Gene lists read by software from the paper's tables and supplementary files (Rummagene). Names were converted to human gene symbols, whatever the organism studied; row order is not kept.

Genes (16): ACTA1, DNM2, HACD1, LMOD3, MTM1, MYH2, MYH7, MYMK, NEB, ORAI1, RYR1, SBDS, TNNC2, TPM2, TPM3, TTN
Column: ANA-99-382-s001.docx-2-Gene

Paper: PMC12894502
